Paper: PMC5314202
Gene lists read by software from the paper's tables and supplementary files (Rummagene). Names were converted to human gene symbols, whatever the organism studied; row order is not kept.

Column: WJGO-9-62.nxml--Gene
Caption: CircRNAs that have been related with CRC are shown in Table **1**  Circular RNA found to date in colorectal cancerDCCCUL5USP3METTL3TNS4--CDR1asABCC1
Genes (6): ABCC1, CUL5, DCC, METTL3, TNS4, USP3
